Paper: PMC11921155
Source: Rummagene, which extracts columns of genes from supplementary tables. Genes are given as human symbols even where the study used another organism, and not in the table's order.

Column: TMDN_A_2470835_SM0178.docx-3-Sequence
Genes (13): MT-ATP6 MT-ATP8 MT-CO1 MT-CO2 MT-CO3 MT-CYB MT-ND1 MT-ND2 MT-ND3 MT-ND4 MT-ND4L MT-ND5 MT-ND6
